Paper: PMC12528744
Source: Rummagene, which extracts columns of genes from supplementary tables. Genes are given as human symbols even where the study used another organism, and not in the table's order.

Column: 44318_2025_557_MOESM1_ESM.pdf-12-ACADL
Genes (17): ACO1 ACO2 ACSL1 ADH1A ADH7 ADK ALAD ALAS1 ALAS2 ALDH1A1 ALDH1A2 ALDH1A3 ALDH1B1 ALDH2 ALDH3A1 ALDH3A2 ALDH7A1

Column: 44318_2025_557_MOESM1_ESM.pdf-12-ALDH9A1
Genes (17): ALOX5 APRT ASS1 BACE1 CHAT COX4I2 COX5B COX6A2 COX6B1 DCK DDC DLD DLST DPYD DTYMK F2 FBP1

Column: 44318_2025_557_MOESM1_ESM.pdf-12-FBP2
Genes (16): G6PC1 G6PD GAD1 GAD2 GLDC GNE GPAM GPD2 HDC HK1 HK2 HK3 HMGCR HMGCS1 HMGCS2 HSD17B6

Column: 44318_2025_557_MOESM1_ESM.pdf-12-HSD3B1
Genes (17): HSD3B2 IMPDH1 IMPDH2 LIPE LPCAT2 LTA4H LTC4S MYLK MYLK2 MYLK3 OGDH OGDHL PAH PCK1 PCK2 PIK3C3 PKLR

Column: 44318_2025_557_MOESM1_ESM.pdf-12-PKM
Genes (17): PLAT PLAU PTGS1 PTGS2 PYGB PYGL PYGM RDH5 REN RRM1 RRM2 RRM2B SAT1 SAT2 SCD SCD5 SOAT1

Column: 44318_2025_557_MOESM1_ESM.pdf-12-SOAT2
Genes (16): SPTLC1 SPTLC2 SQLE STS TAT TK1 TPH1 TPH2 TYMP TYR UCK1 UCK2 UCKL1 UGDH UGT2B4 XDH

Column: 44318_2025_557_MOESM1_ESM.pdf-14-DMAP1
Genes (71): AARS1 AP1G1 ASCC3 C8orf33 CCDC50 CCDC97 CDKN2AIP COPE EAPP EIF3J EIF4B FBXW11 GPATCH4 H1-10 HTRA2 HYOU1 INPPL1 IQCB1 ISY1 JCAD KEAP1 LAMTOR5 LRRC40 MAP7D3 MAX MED15 MORC2 MRFAP1 NEFM NELFE NUP58 PAICS PARVB PCNA PCNT PDLIM1 PEX14 PHF3 POTEJ PPIG PPIL2 PSMD4 RAB11FIP2 RBM26 RBM8A RIOK1 RPA3 RPL14 RPS27A SAP30BP SCAF11 SCO2 SMARCE1 SNAP23 SRSF2 TCF7L2 TERF2 TOMM70 TRIOBP TSG101 TSLIG3B TUBB8 UPF3B VAMP3 VARS1 VRK3 VTA1 WDR33 XPO5 ZNF148 ZNF622
